Paper: PMC10120277
Source: Rummagene, which extracts columns of genes from supplementary tables. Genes are given as human symbols even where the study used another organism, and not in the table's order.

Column: v1.xml-Table_1-Gene
Genes (9): BTD GAA HFE HNF1A PALB2 RPE65 TMEM127 TRDN TTN

Column: v1.xml-Table_2-Gene
Genes (5): HFE HNF1A PALB2 TMEM127 TTN
